Paper: PMC8330891
Gene lists read by software from the paper's tables and supplementary files (Rummagene). Names were converted to human gene symbols, whatever the organism studied; row order is not kept.

Column: pone.0255489.s002.xls-variables-意义
Caption: (XLS)  Click here for additional data file
Genes (17): CD44, CDH1, CLDN7, EPS15, HGF, ITGB8, KDF1, LAD1, MACC1, MET, MMP2, MMP9, RAB25, RCHY1, RENBP, VIM, YES1
